Paper: PMC4147169 (part 2 of 3)
Source: Rummagene, which extracts columns of genes from supplementary tables. Genes are given as human symbols even where the study used another organism, and not in the table's order.

Column: 12864_2014_6371_MOESM9_ESM.xls-Sheet1-Unnamed_8
Caption: ICPs generally contain weak CpG islands and are prone to regulation by DNA methylation [2**9**]  Additional file 9: List of DMRs. (XLS 2 MB)
Genes (2144): MYO18B, TBX10, COL4A2, RAPGEFL1, ZDHHC14, PTPRA, SLC5A4, GALNT2, IL21R, UBP1, SMC6, CRKL, SLC9A9, SEC63, SRBD1, NTMT2, CD109, ZYX, RAPGEF1, CTPS2, CHRNA2, DDOST, HPX, NEDD4L, CERS1, ATXN7L2, WTAP, SDF4, BAAT, LMTK2, DAPK2, APMAP, GAPDH, CRYM, VANGL1, SGK3, ETV4, LRP1B, ABCF2, NUAK1, DIAPH1, TOP3B, OXCT1, FOXN2, MGRN1, CRIM1, CCKBR, ECHDC3, ZNF516, PIK3R2, CPQ, SCRN1, ITM2B, ODF1, E2F7, EZH1, OR10A3, LAMB3, KCNH2, THOC3, NCALD, HDGFL2, CTNNA1, CIBAR2, CLASP2, RHOQ, STX2, PACS1, RAB10, PDE4D, UBE4B, NDUFV2, DYNC2I2, EVI5, PTN, SYNE2, ASAP1, NRAP, GCC1, ACO2, ITGA3, SETX, GALNT12, LNPK, MMRN1, MMD2, PTX4, PRKCH, SZT2, USP6NL, ZZZ3, RAMP1, VAPB, LRIG2, BMP7, PDGFA, TNFRSF21, PVALB, SLC14A2, ANKRD33B, SPTAN1, CAMK1D, SF3B2, GRIP1, CABIN1, SPOCD1, OR52A5, LAMC2, ANXA13, SCMH1, EPB41L2, EXOC4, CDK8, ZCCHC14, ZFP64, RHOBTB1, ZRANB1, AFG3L2, PGM2, HSPA13, AGAP1, TAOK3, SNTB1, SPTSSA, EIF2B1, NCF4, PPFIBP2, RGS8, HABP4, MED27, DNAH8, PSMD11, GLUL, STAMBPL1, KCNQ5, GSK3B, ASPDH, MYOM1, USP50, ANAPC5, NFATC2, TMEM98, GNRH2, CDKL4, TRAF3IP2, HMX1, SLC9A1, RO60, C1orf141, PRKCA, GOT1, FOXP4, NIPAL1, NELL2, SLC20A2, CDC42SE2, RFX4, PEBP1, BRAF, SRP68, LRP5, BEST2, STAB1, SPATS2, DPP4, NLRP9, TRPV1, SERPINB1, NCF2, FIG4, ATP1A2, DNMBP, SSH2, MYBL1, PRDM15, DLD, TSEN15, RRM1, PPP2R2C, NFIX, TPCN1, MAP7D2, BNC2, MEIS1, PI4KA, HMBOX1, BMPER, CCNI, L3MBTL3, ASTL, SEC11C, UBAC2, CORO2B, OXA1L, BCAT2, FAM47A, MAP3K3, BRAP, SPMIP3, CASQ1, SMN1, TEX2, CACNA2D2, SH3PXD2A, DDX3X, KCTD3, TMOD4, FKBP11, MARK1, GPRC5B, PRPSAP1, CCDC138, MTR, GMCL1, SLC12A2, CC2D2A, SERPINF1, LRSAM1, TIAM1, POGZ, PSPC1, VPS13B, GRK5, STARD13, ADAM32, SCNN1G, APOL6, ODAD2, SLU7, ATP9A, CACNA1I, SND1, SORD, MACROH2A1, CNOT2, SERPINE3, TMEM41B, GINS2, THAP3, CCAR1, TTC27, LIPG, EVL, UBE2D2, CAMK2D, ACOX1, RFTN1, PPP2R5C, MAMLD1, NFYC, DCUN1D1, ZFAND2A, SLC22A14, PFKFB2, PGM2L1, VWCE, DTNBP1, PRKAR1B, DENND1B, GTF3C6, SCN8A, FNDC10, SH3GL1, IFT43, THADA, AFF2, VPS13D, VDAC1, COBL, MPP7, PAFAH1B2, ATP1B4, PLAC8, DIP2C, NRSN2, KATNAL1, NFX1, BYSL, GPATCH8, DUSP29, FAAH, ISOC1, ABCA1, TG, PTOV1, RGL1, EHD1, MAP3K12, CYLD, NBEAL2, KLHL11, CEP120, PRKAA2, FYN, CFDP1, DCLK2, KATNA1, RAE1, CARS2, CLIC2, BTBD16, FAM114A1, HNRNPM, PARVG, WWP1, PAX2, ELAC1, MLLT3, ASIC2, ELK1, BIN2, TRPC3, NCBP3, CADM1, NR6A1, WDR20, HERC2, GRK1, APOA1, DGKI, LDHA, TMEM131L, FAM186B, CDC23, APAF1, POLK, STS, CCDC160, RTN4IP1, HAND2, PLPP3, YOD1, CS, PIK3C2G, QKI, GYS1, TRHDE, KIF26B, COQ7, KCNH3, HTT, ATR, BCL7B, XPO7, LYAR, NSF, GRB2, ABCG2, HTRA1, RPS6KA5, FBXO16, LIN52, ANGPTL6, OTOP1, TCF7L2, FAIM2, SLC25A43, COL4A6, GARNL3, SNAPC3, MEGF10, C5, GTF2H1, FOXN1, RPL4, ALOX5, SMARCD3, TPRG1, GNA12, AK7, BPTF, SELENON, MPST, SPPL2A, FBXL20, LIMCH1, CLIP1, MCM9, MYO16, TCF4, HAUS1, MAP2K7, ZNF81, NEK1, RB1, KYAT3, CEP128, TTLL6, POT1, ARID1B, ARHGAP4, SNAP23, TMPRSS2, PHF11, STAG2, STARD10, TSPOAP1, SLCO2B1, POLD3, SETDB2, MTA3, ABITRAM, SETD5, PLCB4, MBTPS1, NR5A2, SELENOO, GPA33, CLIC5, SLC22A4, DOCK5, VCL, RALGPS1, DCTD, MED10, ANK3, SAE1, DRGX, PDK3, EIF2AK3, CHAF1B, HRC, GCN1, DNAJC7, MEF2A, NIBAN1, DPP6, CDH13, CHD6, COL4A1, PDCD4, PRSS22, DDB1, ST3GAL4, SBNO1, SMTNL2, SERGEF, KDM5C, MID1, NCOA1, BTRC, WDR91, PSIP1, CCDC88C, OR5M3, AXL, MATN3, EEF1D, MFAP1, LRP8, KLHL41, KBTBD3, VPS26C, NOSIP, ELF1, HPCAL4, CPB2, ST8SIA6, MICAL2, NCOR2, ANKRD13B, DRC3, PDE4DIP, VMP1, TUT1, KIAA1549L, FARP2, FAM169A, ANKRD27, JPH1, RAB39B, CAMTA2, MSH2, CDK6, PCYT1B, GFPT1, WDR59, TBC1D32, ARSG, IL12RB2, DOCK4, PCSK6, TP53INP1, HEPHL1, LMX1A, TBL1XR1, HDAC1, UBR2, ASRGL1, CRYBB3, SOCS2, APLP2, SEPTIN11, CR1, GRHL2, DSP, PPP3R1, AEBP2, SETBP1, UBE2H, SUFU, BOLL, LIN54, PRDM2, GRAMD1C, ATP2B4, PALS2, TPK1, AFAP1, SLC29A4, P4HA1, ZDHHC9, ANKUB1, PRP4K, ARID1A, UXS1, RHEB, ATP6V1H, SLC22A16, BCL2L13, SHROOM2, PTPA, EVPL, LRRC36, SEC61G, LSMEM1, SPOCK3, FAM168A, APPBP2, SLC38A6, TSNAXIP1, TRIM2, CYP7A1, FAH, AFF4, ARB2A, AMH, ARNT, PHEX, STYX, SDK2, FYB1, IFT88, ELAPOR2, ATP1A1, KLHL12, ASAP2, MSI2, NSUN6, AFF3, WDR97, MTM1, MEMO1, NDUFS1, SHOC1, BOD1, FBP2, MYLK4, TST, POLR3E, MSANTD2, BSN, BICRAL, PHF6, TRIM26, MEAK7, CSNK2A1, TMEM255B, BRD10, CHD1, MTMR3, KRABD3, CHKA, ESYT2, MEGF6, KCNN1, EML4, PROM1, MAP2K6, CPNE5, ILKAP, DMBX1, WDR35, SF3B1, SAFB, TTF2, SNX30, MECP2, STK4, AFAP1L2, OSCAR, APLP1, PTPRK, H2AP, NSUN4, FAM184B, ZCCHC8, PYROXD2, ARID4A, RIC8B, TRAPPC3L, IQSEC3, STOML1, DUOX2, THRA, VPS13A, RARA, OGDH, AMZ1, RND1, MATCAP2, GPI, CSPP1, F13A1, ARMC9, ARHGAP26, WNK1, GRID2, EBF3, NMT1, UBE2QL1, HIKESHI, PFKFB4, MICALL2, ITGB5, PYGL, MED1, TNFRSF19, SMAD6, PKN2, DEPTOR, RBM33, KIF16B, UNC45B, PDC, ME3, EBPL, SYNE1, KHDRBS2, MELTF, PLEKHG3, MAP3K8, YBX2, AQP2, NABP2, IL4R, IFT57, PER1, LRRC63, SYCP1, MPG, ANKRD46, FER1L6, HAAO, RAB4B, ERCC6L2, NR1H4, SUSD1, WNT10B, PNPLA8, EMC2, ABR, MYOZ1, DMKN, CNIH3, VEGFB, CCDC93, SERPINA3, MN1, FBXO3, SYN3, ARHGAP22, ARHGEF18, KANSL1, SP3, TRIM21, CPA6, GRHL3, DEGS2, GNL3L, NDUFS5, NDUFB1, NOL10, FABP2, TRAPPC9, SEMA6D, ESRP1, LCK, MAP3K19, ARID3A, SLC16A10, MAP1B, HK2, NUP50, CLSTN2, PLA2G15, HIPK3, SLC39A1, RESP18, MAP2K5, MORC4, PCMT1, ZBTB2, CD8B, STIM1, PACC1, PLEKHS1, EP300, BCL2L11, SLC18A1, SFT2D1, TOMM40, MYH9, PIK3C3, STAT1, PLEKHA1, TBL1Y, TBXT, SECISBP2L, DDI2, PDS5B, ACACB, FANCC, MAML1, NTNG1, KCNC1, NUP85, UBE3B, THRB, VPS53, SHANK1, RASGRP3, SLC39A14, CD6, ALDH7A1, PACSIN2, GIPC2, KIAA1755, TMEM132B, FUS, CPPED1, GK, TLN1, TRIM14, RGS3, CRLF3, SPARCL1, COPG2, ZC3H12C, SOBP, ACOXL, KIF3B, ZMYND12, SGCG, STRA6, FAM178B, TUT4, EFCAB11, C9orf57, EVA1A, RAB3GAP1, TET3, PLAAT3, SVOP, MCU, ZNF646, MRNIP, ANHX, RNF220, IL16, TRAPPC3, NRDE2, SEPTIN3, CCDC30, SPP1, CEP68, MGMT, NAGA, PARD3, GFAP, RNF121, DTX3L, DHODH, DGKH, FLT3LG, SYT1, CACNA1E, BLCAP, UBE3C, GPR180, KITLG, MYOM2, TMEM106C, B4GALT5, ZXDC, TRIOBP, RAB27A, MAP4, PRRX2, FAT2, SPDEF, RETSAT, RIMKLB, NR4A3, CAPN9, HOXA5, TMEM131, RUFY1, EDRF1, GOLPH3, EXOC6, NFAT5, NEXN, WASHC4, ZMYND11, NPTXR, FOXK1, KHDRBS3, HHAT, CAB39, RNF138, LRRC7, NUCB1, SORBS1, KTN1, CREB5, DAAM2, MAPKAPK2, CRACR2A, BCAS1, CYP4A11, FAM227B, SHFL, RGS18, SP2, USF2, PGA4, IL17RD, ARHGEF10L, PKD1, HMOX2, TMEM176B, TGFBI, CST6, SYTL5, PARVB, RBP1, IL20RA, DYRK1A, CCDC158, VNN2, LPIN1, DPYSL3, OLFM2, GDI2, PPARA, SPMIP8, HIBADH, RGS22, EPHB2, TMEM140, SORCS3, OSBPL3, IL1R1, GATB, SKAP1, CLEC1A, DCC, NCBP1, CKMT2, COL19A1, OTUD4, CEMIP, MOCS1, EGFL6, KDM3B, JMJD8, SPAG5, ANKMY1, HABP2, FEZ1, ERP44, SEC31A, ABCA6, ZPBP, LCT, KMT5B, CORO1C, TMEM44, ATRX, TEX36, LRRC59, ANTXR1, GATAD2B, VWA3A, JARID2, CABLES1, PPP1R3C, FKBP5, PGD, USP31, FKBP10, SPCS2, VSIR, IQCK, ARL10, RANBP9, E2F3, ORM2, SULF1, CMPK1, PGAP3, ABTB3, TNS3, POPDC1, FAM180A, ZNF385D, PUS7, TNC, MACROD1, GPAT3, BRAT1, PPM1D, MORF4L1, OSMR, GLYR1, JPH3, PUM2, KY, SFRP5, LRRIQ1, SHISAL1, DYRK2, RYR1, UBE2J2, AFF1, KIAA1958, ACVR2B, CD58, WNT4, IGF1R, MYLIP, FBXO31, BRD2, IGSF23, COL22A1, TRMT11, KNTC1, GRN, WDR36, CD99L2, BPGM, STOX2, GOSR1, FAM20B, FAM20A, LURAP1, EIF4E, PIP5K1C, FGF9, RNF11, SIX2, NUB1, MTFMT, NLRP2, MTURN, NUP188, MSRB3, RPA1, VMA21, DENND2A, UTP20, SMARCAD1, MTOR, ABHD6, PRDM14, ASB5, PSAP, KATNIP, CHCHD3, DRC2, CARS1, CYB561A3, KCNT2, EIF4G3, RPN2, CCDC3, TECPR2, ACP2, MYO10, R3HDM4, SUSD4, TIMP2, TRPC4, SLC44A1, ATXN1, TMCC1, COPS4, PRPF40B, CROCC2, EIF3L, PPP3CC, HIVEP1, HTR5A, HSDL2, CD3G, NINL, ARAP2, VCAN, FTO, ZFHX4, ABLIM1, COG5, TTC3, ATP6V1A, SORCS2, THRAP3, GTF2B, EFCAB6, NWD2, NFATC4, SMPD2, CAPRIN1, TTC21A, METAP1, PPP1R12A, MLXIP, SLC36A4, ZNF791, DR1, CIMAP1C, NSUN2, EVX1, PPM1J, TMOD3, ESPNL, AP3M2, SRCAP, VIPR2, PRKCE, UROS, TPM2, PBX3, RAB19, ABRA, VSTM2A, NEB, TEC, ILRUN, CNNM1, OPALIN, PPP1R12B, CCDC13, PYURF, ZBTB44, C11orf42, DCAF1, POU2F1, SHC3, HDHD2, LRRC38, CPNE3, ANKRD37, SNX31, TRPM8, GARS1, RABEP1, DLK1, ABCC10, CDC42, A2M, POU6F2, IGLL1, TMEM138, TOM1L1, STK3, ANGPTL1, JAKMIP1, ATXN2, DPP8, DECR2, ARL4C, FUT8, TUFM, OAZ2, CLEC1B, CA6, ST6GALNAC2, HAUS2, ATP5F1A, SQOR, CINP, ASB2, SNCAIP, ABHD4, AP1B1, SLC1A7, STIL, PRTG, TMEM213, HTR2A, ACTMAP, PTPN9, PRR5L, ZNF831, METTL16, PTPDC1, CA8, RBM17, PGCKA1, DBNDD2, TRIM3, ASB11, C1orf94, PARN, CORO6, USP8, CIAO3, MAN1A1, VASH1, PRKAG2, IGFBP3, AEBP1, SAMD8, CYRIA, ATPAF1, KHDC3L, GRAP2, CTNNAL1, RAB11FIP4, CD59, DNAJB11, GPR155, KCTD2, CENPU, SYT6, DCUN1D4, SRPX, FNIP1, PEX14, DCT, SGMS2, TTC17, ABRAXAS1, OR51E1, TMC7, PPP1R1A, EEA1, ASB4, FBLN5, UBE2W, IGSF3, DAB1, GALNT10, ASXL2, PRKN, BAX, ITPKC, FSIP1, IL17RC, FAF1, TXNDC12, DCLRE1B, USP7, NDUFA10, CCN6, EPHA2, SLC16A12, PSMC1, NPHP1, ZFAT, PHYHD1, SDCCAG8, DDX55, CALCOCO2, TMOD1, GALNT11, FGF5, CACNA1A, HACD4, ZC3H4, TM9SF4, WDR45, CCN4, CNNM2, ADAM12, IFFO1, HECW1, DLG2, EFNB2, STMN2, SEPHS1, SLC47A2, FER, DPM2, OCRL, CEBPG, FHIP1A, ADGRL4, IFRD1, BCR, ARHGAP10, MAST4, COL13A1, DOP1B, TTLL12, MYO6, PDIA6, BPIFC, FIP1L1, CT55, AVP, AOAH, QTMAN, TTC7B, XYLT1, LEO1, RASGRF2, SMAD1, SPIRE2, PLA2G2C, WFDC13, NECTIN2, PARK7, SYNCRIP, TNRC6B, KCNK1, POU6F1, GPR143, KCNMA1, BRINP3, ATP13A2, MYL12B, WBP1, TMEM132C, KAT7, CCDC28A, CYREN, MYO18A, RETNLB, MYO1D, SLC35F1, PRR18, SPAG7, KISS1R, BZW1, RPS27, LGALS12, ZNF235, GALNT8, WDR41, CAP2, HEMGN, FRMPD1, CTNNB1, SGMS1, RASGRP2, TRIM33, FOXO3, DOCK10, SYNE3, PGRMC1, FBXO7, CPED1, FBXO38, EYA3, PEF1, OXSR1, ERBB4, USP12, LPAR3, ZNF384, KLHL21, NUMB, IFT122, SLIT3, TM9SF3, CNRIP1, TMEM163, P2RX5, MEF2C, PITX2, SCARB2, LIFR, COX10, GAS2L3, FOXP2, ATP10D, TMEM120B, TTLL11, MYH1, NIBAN3, AAMDC, ITPR3, KDM5B, CCNT1, LARP1B, CHURC1-FNTB, IRAK2, CACNA1C, ESCO1, NOP2, PITPNM2, DYNC2H1, CA9, FAM135B, PPHLN1, NEURL4, EDEM3, ATP2A1, KCNQ3, ACVR1B, MCHR1, CBY2, NCMAP, REEP5, CATSPERD, OTX1, HPGD, LSR, SLC5A7, XYLT2, CIMIP5, TIAM2, NTSR2, RNF4, SERPINA1, FNBP1L, AURKA, KIAA0232, GDF3, CCDC62, JADE2, POM121, CA12, LONP2, CTR9, SLC22A1, FAM78B, ZNF644, SEMA6C, NARS2, TNRC18, ADCY2, MS4A8, OSER1, RICTOR, CYTH1, MVB12B, FANK1, APOE, RHBDL3, UCP3, CD44, CEP295, TCP11L2, PBX1, HNF4A, FRY, TRIB2, FGGY, ATP9B, ARHGEF9, CSMD2, SEPTIN6, CPD, MOB3B, CAPN5, UBA5, PDE8B, KIAA1614, PKM, DST, SMUG1, MCOLN1, AHCYL2, PIANP, RUNX2, SSU72, PTPN4, TLN2, RPL5, STRBP, PKIA, MME, KDM5A, USP15, USH2A, FLNC, SAR1B, TBC1D8, ARID4B, ATG16L2, NSUN5, BCL2L1, OTUD5, COL12A1, LRP2BP, SS18L2, CFAP251, GALNTL6, DNAI1, SARS1, EIF3B, PSTPIP2, POLR3B, ZNF674, DNAH10, PRKACA, PLEKHA5, SLC3A1, SCN4A, SCN5A, BCKDHB, RCAN1, ARHGAP6, KIRREL2, CERCAM, FAM53B, BCAR3, CD5L, MROH6, ANO2, DRAXIN, GFRA1, RBMS2, CCDC85A, ATG7, SLC22A15, CD247, NEURL1, GLI2, KAZN, MPP3, SEC61A2, CENPI, NT5DC1, WASF2, GEN1, MCM2, FNIP2, AAK1, ENG, KCNS3, TCF12, OR51Q1, UBE2G1, ZMYM5, PDE1C, ZNHIT6, MCC, RAET1E, TMC3, STARD3, FBN2, ANO4, CDC42BPB, UNC13A, TUBB2A, KLHL8, CASQ2, EGFLAM, GNPDA1, USP37, NHEJ1, SOS2, ERN1, LMOD1, ME1, SAP30BP, KRT82, SPRED2, RNF139, LPL, SYPL1, CHST9, MCF2, MCOLN2, NR2E1, MKNK2, ANKRD33, ATXN7L1, TRAPPC11, GOT2, TRIO, SPTLC1, NCAPH, EPYC, PLA2G7, SYT9, PERM1, EPB41L4A, UQCRH, RNF144A, RAB3GAP2, FGF21, RYR3, MSRA, PLXNC1, B3GLCT, WSB1, PLD5, KIFAP3, TSC22D1, FOXM1, FBXO28, C11orf65, USP36, CENPV, USH1C, POLD1, YWHAB, AGFG2, MERTK, GADL1, GSDMC, UBL3, DRC8, SLC39A9, PRDM10, ZBTB24, MED13, NENF, ITIH5, GJD3, RILP, BLTP1, CLIP4, MYO1G, LUC7L2, CYP7B1, DPF3, FBXO42, ANKDD1B, TOMM70, USP28, ACSS3, SPRYD7, FBXL18, ARHGEF17, KYAT1, FSD1L, TP53TG5, GATA6, GREB1, CD68, LEMD2, HS2ST1, CD9, ZDHHC17, LAMC1, ALDH9A1, MPZL1, SLC25A26, ARHGAP39, MCMDC2, ZNF827, DYSF, SIRT5, BACE2, ADARB1, ZC3HC1, SGSM1, NDUFB9, DAB2IP, SMG6, STAB2, IFT56, VSTM4, SLC4A7, NTN1, CPNE1, PCYT1A, ABTB2, HSD11B1, ARL2BP, PPP1R15B, NFE2, PDSS1, CPEB3, PAM, TBC1D1, XRCC6, AQP5, LCP1, DLEU7, STOX1, NEBL, ADAP2, AOPEP, TENM4, USP54, NTRK3, MSX1, SLC27A2, TTC31, ZMAT4, SUCLG2, GOLM2, SC5D, RELN, SIM1, VASH2, PHKB, LTA4H, HSF1, SUCLG1, TNFAIP2, RIMBP2, AIG1, ABCC8, ZBTB35, AK5, TMEM127, BANF2, POLR2F, ATP1B1, NR3C1, GNA13, SMARCA5, ACTR6, SMARCD2, TRAM2, SLC27A1, ADARB2, EIF4A1, CADPS2, TFEB, C1orf21, NNAT, MAN2B1, DNAJC6, GRIA3, SEC22C, SERPIND1, AP3B1, GALNT16, USP30, GIT2, ZMYM4, ATRIP, SLC60A2, ATP8A1, SLC7A8, SLC37A1, RPL19, LRRK2, CAPN3, CIITA, CYSTM1, LOXHD1, TCERG1, FBF1, VSIG10, LARGE1, MROH8, CHD2, XRCC5, SEPTIN1, CCDC6, BPIFB4, DNAJC15, IQGAP3, LYN, PTPN18, RNF26, TOGARAM2, ACSL3, UBE2K, IZUMO1R, SQSTM1, RAB2A, TMEM176A, PDLIM5, TMEM232, SRPK1, NT5C2, TTN, SLC16A1, PIR, SLC26A6, ERICH3, CAT, VPS41, TATDN1, PADI1, DDX23, AMOTL1, PSD2, FAM3B, RPS6KC1, CCNK, ANAPC1, SMYD2, SLC6A19, PPP4R4, MRPL27, ATP13A1, CZIB, WDR7, MYOT, PER2, SPPL3, SEPTIN8, SMARCD1, PPAT, WIPF3, VRK1, GK5, SLC6A12, CDC42BPA, ZC2HC1A, STXBP1, SYNJ1, ATP6V1C1, SH3GL2, ARNT2, ARHGAP25, MUC7, SLC9A5, PRKG2, TOMM20, MOGAT2, ARMH1, LMBRD2, PXDN, FARS2, KLHDC7B, NUDCD3, PRPS2, FCHSD2, PPIL6, ASH1L, N4BP2L1, SORL1, AGO2, DDAH1, GABBR2, PAX5, VPS33A, GLS2, OCIAD2, FAM185A, METTL14, RANBP2, TSPAN2, CACNA1D, DTX2, CRY2, RNF14, PDLIM1, WASHC5, VCPIP1, FRS2, SLC6A6, COMMD7, GIMAP2, SHPRH, PSMB6, CHRNA5, MYL10, XPO5, EXOC7, PDP1, LAMP2, CHPT1, CYTH4, ATXN10, LRRC39, CREBBP, RADIL, ACVR1, TSNAX, GMDS, ERC1, TNN, SLC39A8, NRAS, API5, SMYD1, TMEM108, ZMYND8, ATP6V1C2, ANKFY1, FHIP2A, ESCO2, SIL1, SGPP2, YWHAG, USP32, RBL1, MYLK, LATS1, DNAI3, PIK3C2B, PDE4B, RPS13, SLC25A37, MAK, ECHDC2, PCID2, KCND3, CA13, KDM4C, PAFAH1B1, OTOA, FGF6, EIF3D, DNAJB5, ACVRL1, SDCBP, SPAG17, ARHGEF7, PRRC2A, TRPM3, PCNX2, PHGR1, BRSK1, CSDE1, DENND6A, FOXN3, PPP1R2, DYNLT1, DNAJC22, ODAD4, EPS15, REEP1, PNPO, PAH, CCDC12, RGS21, CDK5RAP3, RC3H2, FAXC, GRXCR1, MLLT10, PSMA6, TSPAN9, ATL3, MMAB, MTPN, KIAA1549, ABCA5, MAGI2, UBXN4, INPP5A, MYO5C, EDC3, SLC25A25, TRAF3IP3, E4F1, OTC, CNOT9, SMYD4, EEPD1, KIF4A, ANGPTL2, TTC19, RBM19, PELP1, PRDM1, TTLL5, ZNF292, SEC14L5, MNAT1, ADAMTS16, SPOPL, ZNF395, PSMC5, CERS4, RGS16, FNBP1, STON2, MREG, COPB2, CIT, TNFAIP8, SULT4A1, CHD7, GRAMD2A, TSHZ2, SLC22A3, PIGA, PCLO, MED17, ELMOD3, CNTN5, COG2, NEDD4, PAN3, PTPN14, FBXO32, SLC22A23, CEP112, NBPF6, ALOX5AP, PSMA3, BMP6, MICU1, NEK6, PTPN1, CSRP2, RNFT1, ST14, CACNB3, KLHL24, KLHL29, MITF, TGFBR1, SPTLC2, MACF1, MND1, PPFIA2, SUGT1, FGFR1, EFTUD2, ABAT, PRDX1, ST13, RNF130, IHO1, NEK3, GHRH, NCF1, RAD9B, PPP1R14C, DERL1, CDH17, BCAP31, PRSS23, GALNT1, PTGIS, GFM2, ZNF462, DUSP2, DYNC1H1, TRAF6, RSF1, GRB10, WWC3, SEMA3A, HEATR5B, SEC14L1, BCAS3, ADSL, GPC4, PRKAG3, NFATC2IP, COL27A1, TMEM63A, CDKAL1, CDS1, MAN1C1, ZC3H12D, NHS, TMEM201, YIPF7, LYPLAL1, HARS1, HPRT1, SEL1L, ARF3, DMXL2, MINDY1, CARHSP1, BOLA3, PMVK, MACROH2A2, KCNB1, MTSS1, TMEM134, TLL2, RENBP, TXK, MED8, GARIN1B, RAB30, GBF1, C6orf52, ARFGEF2, GPC3, ASS1, PCIF1, EMILIN2, AGPAT4, FAF2, IGDCC3, BIRC6, HECTD1, ZNF618, FRAS1, CAMK1, RNF144B, TUBE1, SORBS2, USP9X, EPB41L3, CDH12, VAV3, TENM3, GPATCH2, SPATA46, LRCH1, TTC39A, APH1B, SOS1, SAXO4, GRIK2, UBALD1, EGLN3, KRT12, VWC2, AKAP8L, RNF157, LDHC, RGS11, PLEKHH2, SMAD2, CACNG3, EPC2, LARP4B, LMBR1, RGS12, VWF, KLHL3, TMED7, ITGA8, LHCGR, GLP2R, SETD3, PGM3, NTF3, RLF, MTRES1, WBP2NL, PIK3R5, SPRTN, PMPCB, METTL24, NLK, TRIM36, SDK1, PIGL, SLC35A3, PCCA, TMEM242, PLEKHB1, SLC25A13, CLDN7, PCF11, HOMER2, CAMK4, DEPDC5, PGGT1B, OTOG, GRK2, SLC8A3, NFIC, AKT3, MAPRE2, DRC11, NDUFA5, ASTN2, MRPL36, RBM34, ZMIZ1, OSBPL10, PLXNA4, CASK, TMCC3, DLG1, CCDC91, ROR2, TMEM255A, PKD2, ATP11C, DPYS, SMG9, ZNF608, SEC23B, DOCK8, C8orf48, TGFBR3, COPS3, C7, OCLN, L2HGDH, MYBPC1, ZNF582, ALDOC, KRT40, LHPP, LHX8, CDC25C, ANKRD13C, ATP6V0A4, AIDA, TJP2, BCAN, RGS10, KCNN2, CIBAR1, GALNT17, WAPL, SPAG1, ZMIZ2, SLC71A1, INTS4, PPTC7, FASTKD3, REPS2, MACO1, TBC1D22A, GON4L, NT5C1A, ABLIM2, RAB1A, SCYL2, C10orf90, AKAP13, CWH43, DAGLA, RNF149, MAST2, CPT2, CCDC125, LRRC28, GNPTAB, IPO9, PCMTD1, ZNF106, TTC32, PINK1, WNT7A, RABGGTA, TMUB2, MBD5, TMLHE, CCNYL1, MAPT, FGF8, SCD5, UBE2L3, DHX30
